Paper: PMC12343844
Source: Rummagene, which extracts columns of genes from supplementary tables. Genes are given as human symbols even where the study used another organism, and not in the table's order.

Column: 42003_2025_8661_MOESM1_ESM.pdf-1-Name
Genes (8): CAD, CSPG4, GAPDH, PCNA, PDE2A, PDK1, PKM, SLC2A1
